Paper: PMC4526785
Gene lists read by software from the paper's tables and supplementary files (Rummagene). Names were converted to human gene symbols, whatever the organism studied; row order is not kept.

Column: bcj201559a.nxml--Unnamed_6
Caption: a complete mutational screening of 17 other genes was performed in all 500 patients (**Table 3**)  Association of TP53 mutation with other gene mutationsFLT3/ITDFLT3/TKDNRASKRASPTPN11KITJAK2WTINPM1CEBPARUNX1MLL/PTDASXL1IDH1IDH2TET2DNMT3A
Genes (7): ASXL1, DNMT3A, IDH1, NRAS, RUNX1, TET2, WT1

Column: bcj201559a.nxml--Variables
Genes (13): ASXL1, CEBPA, DNMT3A, IDH1, IDH2, JAK2, KIT, KRAS, NPM1, NRAS, PTPN11, RUNX1, TET2
